Gene lists read by software from the paper's tables and supplementary files (Rummagene). Names were converted to human gene symbols, whatever the organism studied; row order is not kept.

Genes (21): AP3M2, ASH2L, BAG4, BRF2, DDHD2, EIF4EBP1, ERLIN2, FGFR1, HOOK3, LETM2, LSM1, NSD3, PLPBP, PLPP5, POLB, RAB11FIP1, TACC1, TCIM, TM2D2, VDAC3, ZNF703
Column: v1.xml-Table_1-Gene

Paper: PMC3089754
